Gene lists read by software from the paper's tables and supplementary files (Rummagene). Names were converted to human gene symbols, whatever the organism studied; row order is not kept.

Genes (5): HLA-DQB1, HLA-DRB1, HLA-C, HLA-B, HLA-A
Column: diagnostics-14-02119.nxml-Table_1-Characteristic

Paper: PMC11475881
